Gene lists read by software from the paper's tables and supplementary files (Rummagene). Names were converted to human gene symbols, whatever the organism studied; row order is not kept.

Genes (6): C7 C2 C5 C4A C3 C6
Column: 43657_2022_58_MOESM2_ESM.xlsx-All_clusters_by_size-Unnamed_3
Caption: Supplementary file2 (XLSX 13 kb)

Paper: PMC9173838
